Source: Rummagene, which extracts columns of genes from supplementary tables. Genes are given as human symbols even where the study used another organism, and not in the table's order.

Genes (6): CPAP SBF1 CFAP58 USP32 RGL3 DCT
Column: MGG3-9-e1582-s001.xlsx-Sheet2-Gene
Caption: uncertain significance variations, 45 likely pathogenic variations, and 6 pathogenic variations were obtained (Table **S1**)  Table S1  Click here for additional data file

Paper: PMC8077090
